Paper: PMC10104878 (part 8 of 99)
Source: Rummagene, which extracts columns of genes from supplementary tables. Genes are given as human symbols even where the study used another organism, and not in the table's order.

Column: 41419_2023_5788_MOESM3_ESM.txt--Unnamed_29
Caption: on five independent GBM expression datasets for all the human TFs [33] (Supplementary Table **S2**)  Supplementary Table S2
Genes (1056): PRSS8 ZNF260 ASXL1 TOX2 VPS72 BACH2 GEMIN7 DNASE1 EFS CEP290 APLN GNB3 PPP1R12B NAMPT LECT2 CST2 SENP7 COL13A1 NIPBL ANKS3 LILRA3 ACSS1 ZMIZ2 TCEA2 ZNF574 N4BP2 TNIP3 IGFBP5 CCL5 PBRM1 ZSCAN32 HOXD3 GRM8 BMP10 FAM32A HINFP AHSG KCNK7 TIMM17B BPTF NXPH4 NR4A3 PTCD1 AP1M2 PLAC1 MFSD12 BNC1 FOSL1 ADRB1 C21orf58 CHAT ACTR1B ZNF195 DNAJC4 CACNA1E KLK13 CTDSP1 RANBP2 TIGD5 GLP1R SARM1 MYSM1 MRPS12 IQCN KCNJ15 RAD54L FZR1 PCSK7 ZNF571 SRPK2 SLC27A4 VAX2 NKTR EBP MAP3K10 KLK2 PTPN9 MAP7D3 SYPL1 ZRANB3 GMEB1 CAMKK2 MTHFSD CREBL2 AQP8 POLR2F LRRN1 ERAL1 AXIN2 MTARC2 CELA2B ADIPOQ PGM3 ZNF138 GTF2I LEFTY2 RGS11 DEPDC7 THAP9 C6orf15 FKBP5 CTTN CHD4 RPGRIP1L COG3 TLR6 RUVBL1 ZNF675 MYO9A GRM4 KIAA0930 EFCAB14 TNFRSF13C SEC23A CD6 DDX46 METTL3 RIPPLY2 NCKAP1L ABTB1 FOXI1 TCAF2 ZFP2 SCRG1 NGB BTN2A1 MEOX2 CSF1 TCERG1 TGFBRAP1 TULP1 TCIRG1 BCAP29 SLC35H1 EID1 CD109 CSRNP1 CKAP5 HBP1 ZNF497 ZNF264 G3BP2 GRIN1 MISP TAS2R3 PRUNE2 E2F5 SAMD9 MYL1 CDK2 ZNF613 NEK11 SLC2A4RG DNAJC6 MEGF8 TICAM1 P2RY14 MIA3 CMTM1 ALDOB RGS5 RASGEF1C CIMAP1D PDK2 FAM171A2 MICU1 SPATC1L LPIN3 ARK2N PXN KCNJ14 SLC16A3 CCM2L KIDINS220 THSD1 ATP2C2 PIPOX RINT1 ELAC1 CRYM NCF4 DMWD ZNF100 HNRNPA1 C10orf88 IDH3B ZFP64 RAD17 CALR DUSP9 NMRK2 BRPF1 ESYT1 TNIK EIF3K TSGA13 TAGLN2 NSD3 AKAP13 ZNF233 MTHFD2L POLR2D GATAD1 XPA TAF15 RPL11 ERC1 CNN3 ZNF136 TJP3 PUM2 RALGAPB LIPF IL17D ZNF570 ERI3 MYCBP SYK ELOVL4 SMAD4 REG3A MSX1 CTF1 CEP192 ZNF549 LSM14B HMG20A DCAF16 SPRR2D ITGB2 ZKSCAN8 ALG13 C2orf42 FUT6 NOTCH4 AHNAK2 ARID3B CPLX2 BRD3 UBXN2A NUP188 ZZEF1 DNAH10 LBH KL VEGFA ZNF177 SENP6 LIN37 LMBRD1 ZBTB35 BRD2 BEND3 LYPD3 GAS1 FGFR4 SMARCC1 GALNT11 XYLT2 TBC1D5 ZNF148 OLIG2 PMPCA FGF9 CHGA DYNC1I1 PDE7A GUCY1A2 RBM22 DPT PIK3R3 C11orf16 ZNF121 F13B GNL3L SNRPG TTC14 SHQ1 FAM76B ZNF439 MRPS14 MPHOSPH10 B3GNT4 ZNF345 PTPN7 HEXIM1 MYL3 RIF1 NRP1 FTO PNMA2 MKRN2 GOLIM4 ZNF839 CD151 NAALADL1 DOCK7 RIPOR2 SNX27 DNM2 AHNAK UBA7 CENPU CD1B ERCC6L ZNF479 DICER1 GTF2E1 ZNF285 ANLN WNT1 ATXN2 FARSB HCFC1 TNKS PPIL4 OR5D16 ZNF302 SGK1 ZUP1 SHC1 PHF2 GCNT3 EHMT2 GGCX FAR1 ZNF711 ZNF304 GFRA1 EID2 MAK SLC12A3 POMGNT1 GPR39 RIMKLA KRTAP5-9 HECTD3 DMRT1 GATA1 ZFHX4 SMARCA5 MPDZ ETV6 IQSEC2 SQOR PRDX4 ESR2 GPRC5A ARHGAP26 ARF6 LY86 ZNF254 HOOK2 SCRT1 EPS15L1 TRRAP JUND DOCK2 NKX2-5 PAX3 EEF1AKMT3 KRT74 CNR1 DIDO1 NETO2 ZBTB1 ADAMTS3 RALA TCN1 PLCE1 TSSK2 CFI APOBEC2 ATF6B SFSWAP CBX2 CYBA GPS1 SART3 SLC5A5 DNAJC10 ASAP1 CREBBP ATP6V0E2 ACSM3 CAND1 EEF2 SIRT1 SLC67A1 ING3 CADPS2 RALGAPA1 KRT14 UTF1 MRPL13 PRDM13 ABHD17A CCDC93 ZNF431 IDH1 KCNH7 LIG4 PABPN1 IER3 LIG1 ASCL2 YTHDC1 PAG1 KHSRP ZNF250 FBXO17 OSGEPL1 MED23 PNN DLGAP3 SH2D3A CDC14B KRT82 ADNP ARC DLG3 ELFN2 RIC8B LAPTM4B H1-2 ZNF132 CLEC9A VPS16 RBFOX3 TSPO2 TTK ADAM11 HOXC10 EDEM1 MIA2 SLC52A2 WNT3A CRTC1 LYPD4 OSBPL6 RBFOX1 C20orf96 CARM1 SPDEF RNF217 USP11 KCNA5 ZNF135 B3GALT1 GALNT5 CRTC3 ACTN1 TIE1 NUP107 ZBTB33 LDLR THBD ABO KCNK4 DCLRE1A PLAAT3 IL17RC PRODH2 TAS2R10 CDIPT POU5F1B ACTL8 HSF2 MOB4 LY96 NLRX1 ADSS1 TAC4 LFNG PKDREJ ZNF383 UBLCP1 GRID2 HDAC5 PAXBP1 ZFAND1 PRDM12 SACK1A ZNF688 CNGA2 PPP2R5E DPEP2 SPAST MKS1 TGFB1 CYP1B1 ADGRL3 MBD6 AAMP PAX1 SEC16A PTCH1 FBXW11 ARID1A SPR PSG4 E2F4 NR1H4 PRB2 MATR3 TULP4 CEP152 IFNL3 PRRG4 SCUBE2 AATF RSRC1 ARL5B ZNF41 DAG1 CIMIP4 ZBTB16 ZNF593 LIMA1 GNRH1 ACACB FAM184A LRIF1 TTI1 EIF4ENIF1 ZNF692 HES1 CALCRL MYO15B LY6G6C TUBG2 THUMPD1 IKBKG GPR119 ESRP1 DSCC1 DSE OSGIN2 ADH6 REV3L SCAMP3 WFDC8 GNL2 WIZ YIPF4 ARHGAP45 SPON2 CRCT1 LDAH DENND2B ABCF2 TP53BP2 ZNF256 PLAG1 COX6A2 FANCI MED12 POLR1B SKP2 MMP15 ANKRD36B JOSD1 FAM9B FABP2 NDRG2 MYH13 SMPD4 CYP46A1 LRRFIP2 CCNP ITPRIP CBLC HRH2 GDF2 TRAK1 CIMAP1A TMEM204 SETD5 SLC24A3 RPS19 HDAC3 PRG3 APOA5 ZBTB11 ZNF57 ARPC5L FBXO32 NR6A1 POLDIP3 KDELR1 SNRNP200 ZNF280D CACNA1S RND3 SSTR3 ZNF300 OR6C4 NKIRAS1 MTCL2 FOXK2 HEATR3 ARPC4 SRF ZNF184 GPR157 PPM1E CSTA ZDHHC17 ECI1 VPS13A STIL SLC17A4 NUP54 CFAP65 RRS1 CDH12 ABCB11 MIGA2 BEX3 ZNF462 ZBTB18 GHRH CGAS CLPTM1 SHROOM1 SIRT2 FBXO11 RACGAP1 SRPK1 ZNF286A RECQL GDA MBL2 ZNF516 MARK1 SCNN1A DCTN5 BUB1 ZNF614 TUG1 ZNF695 SLC22A8 DSCAM DENND4B ZNF7 DEDD KLHL23 ADCY3 LDHB CSTPP1 MNX1 GUSB HR RP2 CRKL FUCA2 KLHL25 DLEC1 APBB1IP ZNF155 EPHA10 ANKRD46 PAPOLA H1-10 ORAI2 BCAR1 MGA ZNF134 CRYGD MANSC1 RDH8 MID1 PRND PDE8B TPX2 DPYD MRPL55 RNF123 KLK8 LMO1 DYDC1 SUZ12 SF3B4 LRRC59 ZNF707 CRAMP1 NUMA1 GARIN4 PDK1 ZNF283 LRIG1 SRRT TMEM70 AMY2B PRKD3 SLC33A1 SIRT6 POU5F1 OTULIN AADAC NPAS3 SLCO5A1 CCDC106 UCHL3 ATF3 TTC22 SEC23IP PRMT5 BFSP2 BATF2 AMHR2 INTS12 HMGXB4 BRF1 HTR7 PPP4R1 KLRC4 ZFC3H1 VPS13B SEMA6A PTPRC BBS10 ZNF493 SH3PXD2A TRPM8 PHC1 DHRS13 CTU1 ZFP30 GRN ADAT1 PHF11 TIMM44 CDC7 RNF220 ZNF587 CD5 HROB CD44 TEAD3 FGB PKIA GYS2 SEC24B HSF4 DRD4 FGF8 CXCR5 NINJ1 ARHGEF10L CDC42BPA BLID KDM4B CHD7 GGNBP2 PCDH17 ZNF181 PITX2 TREM2 ZNF235 IL27RA UFL1 TNFRSF1A MECP2 OR4D2 CLPB RFX3 APCS AMPD2 DROSHA DAPP1 NOP56 CNNM4 KLF13 CERCAM BBOX1 PPEF1 MS4A3 IL10RA STT3A MICAL1 SCAP GPX2 PRP4K NLGN1 DDX49 RNF20 PROZ ADRB3 ZNF557 LSMEM1 XRCC5 SLC12A5 GLA PTPN12 FOXN4 CCKBR MZT2B ALOXE3 TSC1 FGF5 SYNGR4 FGD1 DPH7 CSF3R USP16 GP1BB ZNF180 ATP13A1 CNNM3 TAF11 OTP SCAMP4 TMEM184B CHMP2A KDM4C ARFGAP1 GAS2L3 SOX21 DGKE APOBEC3B PRKAA2 ZNF521 CCR10 MICU3 GHSR CD164 TSKS RNF138 ZNF407 GALNT15 MAP2K7 HTR1D TRIP10 CREB3L1 ZKSCAN5 KCNQ2 TMEM9B NOCT HOXC5 ILF2 TOX3 ASIC1 ASGR2 PPARD SRGAP3 SLC25A3 ZNF263 ZNF420 NCOA1 DBN1 ENTR1 XRCC2 TLK1 OR56A3 AGTPBP1 ZNF471 RGL4 CTSH CSRP3 HORMAD1 CCDC57 TAF6L NOXA1 MYO9B PLEKHG1 GMDS ZFP36 PSG7 SPRY2 ENG PLD4 DAP3 TOPBP1 ROBO4 VPS13D CAPN5 NKX2-8 PPFIBP1 AGXT UBA2 SHC2 UBE2NL LRR1 AFF4 PCGF2 P2RY13 TOP2B F13A1 LMAN2L SLC9A7 POMT2 PPP1R10 ZNF611 ITGA5 CSNK1E GK FOXG1 GLYR1 OXT HMGCL GPR6 KPNA5 SPOUT1 SERPINC1 ONECUT2 NFIC MRFAP1 SYNE2 TGFB2 COX15 MTMR1 NPC1L1 GPR161 MLANA ZNF211 FSHR CRTAC1 GRK2 AKR1D1 ZNF677 ZNF572 C20orf144 CPZ PELP1 PMS1 ARHGAP28 HOXC13 CNOT8 GPER1 ZNF615 ZNF529 DDX54 ZNF227 ERCC8 MMP28 HOXA10 CC2D2A SLC10A3 TPP1 SPEN ZNF140 OR4N2 PTPRS TEX13B SLC4A2 CHST12 AJAP1 ZNF419 FAAP100 HOXC6 GOLGB1 APBA1 FGF21 DYNC1H1 CDK5R1 ILRUN ZSCAN16 MFSD1 BMI1 CXXC4 FGA CRHR1 ARHGEF7 FPR3 GNAZ GPR156 SRRM2 NUP43 UQCRB PRLR SAC3D1 SNRPD3 MAOB RIC3 ZMYND11 GID8 TRIM39 EVX1 ACSM2B EIF5AL1 HNRNPR MAFB TPRG1 KCNJ10 GRAP2 LIFR ASPM GSTA4 APOC4 LCP2 FBXL12 THSD7A CITED2 HNRNPH3 AKAP7 ZNF875 MED30 NIPAL3 GBX2 SERPINA3 GNB2 ZNF444 MAGEA10 CYB5D1 OXSR1 RTL10 S1PR2 GPR153 MTOR SLTM INSM1 RBM25 SPPL2C KCNN1 ATP5ME GUCY2C CBLN1 DUSP15 SOX2 SIRPG CORO2B CEACAM19 ALKBH1 ZFP14 GLIS2 ZNF581 TAF5 SEMA3D ALPK3 SESTD1 PIGU SYMPK BTBD3 TCF20 TGFBI FADS1 UPF2 MOB1A DUS2 NR2E3 SUSD6 ZNF543 MED16 INHBC ZNF84 FOXN1 MTRF1L MRPS16 OAS1 KCNH4 NR1I2 SIGLEC9 CREM ASH1L RWDD2A

Column: 41419_2023_5788_MOESM3_ESM.txt--Unnamed_30
Caption: on five independent GBM expression datasets for all the human TFs [33] (Supplementary Table **S2**)  Supplementary Table S2
Genes (1042): GOSR1 ADSL FRMD1 HNRNPUL1 MSC ZKSCAN5 TCP1 QTRT1 NPHP1 SPEN SH2D2A IL9 TMEM147 TRIB2 STARD6 MTMR9 CEBPE KIZ PYGL SRPRA SSR1 GNAZ BCR TSPY2 SBK1 POLA1 EPN3 ZNF407 U2AF2 GDF2 SUGP2 KCNB1 C19orf44 CFHR2 KRABD2 GNAO1 CYP2S1 SERPING1 CTBS HIPK1 GALNT4 REV3L ACACA CEP162 TPM4 GCM2 FRAT2 RNF14 AP1M2 ATPAF2 LYPD4 H3-3A THBS1 F2 SNRPB FSTL5 FUT7 MYT1 RBM12B QSER1 LAMB1 RIC8B LRRFIP2 SUV39H2 BSN NR2F1 FBLN1 ZNF431 IL17B DMXL2 BRD1 PILRA HOXC6 ERCC3 NSD2 CCNY ANXA2 RPRD2 PUM2 DIP2C TMEM41B DNAJC5 DDX43 PITX2 DUSP5 ANKFY1 CD79A SERINC1 LAMC1 NLRP2 GGA3 ATAD2B MSANTD2 ICE2 MROH9 DNASE1L2 SOX2 CDH24 HMGA1 ACAN HMCN1 LDB1 KRT2 MAPK7 AQP8 FASTKD5 ATOH1 SMAD5 NDST2 GATA1 GHSR BDKRB1 KIF15 CEACAM1 TTI1 STK40 CLPX KCNIP2 ULK1 ATAD3A INSM1 CENPU MAB21L4 TONSL CEP70 ASB4 HNRNPK FNBP4 ELF4 ZNF180 GJA3 CCDC28B ZNF558 HTATSF1 RALY ZNF432 RNF138 FCAR P2RY2 POSTN IVNS1ABP ENPP1 CD37 GUCY2C YTHDC1 CXXC5 DDR1 ANAPC10 ZFP28 SPATA31H1 ASIC4 IQSEC3 NELFA ATF6B SAP130 NKX6-1 PRODH2 PNKP SRSF1 NKIRAS2 ITGA7 PRM2 ZNF473 HOXB6 ZNF607 IRF2BP1 FKBP1A TMEM161A VASH2 ZNF510 EMP1 PCYT2 CDC14B GRM4 NEK4 MBOAT7 MYD88 IFT52 GABBR1 AFG3L2 BBS10 RABGAP1L PPP4R4 CUBN ZNF14 ZNF573 ZNF211 GNAI3 CEP170 CPLX1 PDCL ARPC5L LUC7L2 ADAMTSL3 AKR1D1 PIGK RGPD5 PROSER2 AKAP5 LGI1 ZNF479 PDP1 KHDRBS1 SFRP1 KHSRP CORO1B EHMT1 CDK12 RBM5 RAD23A RIOK2 NSG2 CCNT2 ABL2 GFOD2 PLEKHG6 EID2B PHF14 RYK AP4M1 BST2 HOXA5 DBP SLCO5A1 CDC42EP5 SS18 ZSCAN9 PFKFB4 UNC45A LRP2BP ADRB2 KLF2 NDUFA13 KATNAL1 CRMP1 SUB1 RHOBTB2 SYMPK ZNF266 SCCPDH ZNF195 ZBTB22 SLC17A7 CCR4 AGTR1 ZFHX4 PAK4 LCE5A KCNJ1 SPIB CRYBG2 GRB7 PSME2 ADRA1A PPP2R5D PHF6 CHRNA2 MYLK2 KLF7 GATA2 CCR6 PARP9 MED12 CYTH2 BLK MICAL2 CDYL NUCLEOLIN BHMT CASK DCUN1D1 SRCAP SEC24A ZNF711 DYNLRB1 TSSC4 COIL ZNF335 LENG1 ABCG2 RETN RAD51C STAG1 AQP1 PYGO2 GRIA2 CLCC1 PDK4 CDC6 MLXIP MRPS26 BMAL2 IFNAR2 NSD3 RAD54B FAIM2 PCMTD1 ZNF22 CD8A CXCL1 RAD54L KLHL42 MAFK ITGAM CSNK1G3 PPM1D BTBD7 DAB2 NOP10 ADHFE1 EIF6 PM20D2 STIM2 KIR3DL3 BCLAF3 P2RX2 PLEK CWF19L1 CPN1 HADHB KRT20 SMAD4 FBXL6 DDX51 NAA16 GON7 TTPA TNNI1 CDC25A TBC1D9B LDHB BAG1 NARS1 GBP2 HCN4 ZNF350 KCNK7 NBR1 ZNF627 ZFYVE19 PRDM13 CST8 PPWD1 HAO2 PGAP1 CSNK2A2 TOP2A AMN1 NOL7 IRS1 OLIG2 CWC25 RBM28 AGPAT2 GRP CCN1 MYH9 ETV1 PHF21B CLEC7A SEC23B FNDC3A ALDH7A1 DPYSL3 RBM10 WASHC2C ZNF512 ZNF232 RGS16 POLR2G GPR162 ZNF101 CRTC1 IRAK2 MYCL HEBP1 ANXA9 HIGD1B PHF1 ZNF273 IFI44 DHX9 KCTD20 ECM2 MYPN EML5 GCLC GSTA4 PTGFRN LCMT1 PRDM7 CDK14 PTGFR RAB39B EDN3 ZNF777 ALOX12 IRF1 SMG9 CYB5B COL18A1 AKAP13 PLCG1 DHX30 NXPE1 NIPBL PCDHB1 ATP2B3 TRIM36 KCNJ11 ALPI KLHL22 BCORL1 FYB1 ATCAY KANK1 ZNF304 PKP2 ROGDI LGALS1 ASPM C5 PHACTR1 ALKBH3 MAGEA9 FGF21 ACYP1 WNT1 MRPL34 FMR1 ATF7 BCL2 PDE6G DHFR TIAL1 ENAM SF1 EIF3A CDKN2B PLIN2 MED1 SLC22A15 HELQ CRYBA4 HIC2 ZNF197 HOXC9 DNAAF2 SLC29A3 CNIH4 ZNF354A SLC15A2 RIPK4 ZYX HECA MRPL30 SIX5 GPR52 CAMKV SACK1G LTBP3 TFAP2A TCFL5 ZNF398 MRPS34 PLEKHF2 SLC12A3 KCNT1 NPAS3 SLC34A2 CLIC3 ABCB11 RIC3 BHLHE40 TJP3 H6PD AAMP RSL1D1 TAGLN2 SRSF4 GYPA PBX2 INHBA FAU APC HSD17B3 KLHL21 YIPF2 FOXN2 CNPPD1 JMJD1C ELMOD1 LMBR1L TNFRSF1A ELAVL2 CC2D1A STMN4 ZNF419 ITGB7 AGR2 PEX1 BCL11B GAPVD1 IER5L ACVRL1 TRIM62 RASIP1 JADE3 TMEM45A ZNF343 NPM2 GUCY1A2 MLLT1 NUFIP2 SLC71A2 MAGED4B RGS9BP TRAK1 LAMA1 IPO13 ARMCX1 KRT16 NRF1 TARDBP RNFT2 PIPOX ZNF440 BCL3 CD55 FGF22 ZNF141 ZNF25 PAX2 CTIF GRIK3 NOL8 ARNT2 TBPL1 ZNF665 DCLRE1A TAF4 SINHCAF ATAT1 RAB34 ZNF205 ZNF146 TRIP12 ARL14 CSTPP1 FTCD RTL10 MED13 PHC3 PKD1L2 MINPP1 BCDIN3D YES1 ZNF2 SLC16A11 TSACC STPG4 CACNA1B LCMT2 HOXA9 PEAR1 CDK17 SLC50A1 CRP KCTD12 CAPN7 CDKN2A CREBBP EPHB3 COPS3 MRPS17 PLEKHM1 AFF2 CCDC124 THOP1 PLEK2 FGD1 RFX3 YWHAH CSK ZNF286A ADGRA3 SPATC1L SCNN1D SPMIP5 FURIN LYG2 DUSP15 CIDEB DROSHA CHD4 ZNF248 TMEM106A GTPBP2 OTUD3 UFM1 PCDH17 USP16 ICE1 MBD3L1 DOK7 TRIM10 ENTPD6 CWC27 TROAP ZNF287 DMAC2 SLC25A25 CCNC AASS TCERG1 GP1BB PPP1R17 PRIM2 SSBP2 BAZ2B BRAF ELL RBM25 GGT1 TTC3 GJA4 PDIA5 GALNT3 CNR1 ZNF521 FOXP4 MAP2 BCL2L12 RRBP1 ZNF507 PKN2 RBMS3 HEMGN EMSY TPK1 PRAMEF10 KCNK6 ZFP37 CRKL ICAM4 SOX9 SLC16A9 CCDC9 GPATCH2L ZNF71 PROM2 MAN1A2 RBM27 ZNF443 COX6A2 GPR25 ZNF134 PIWIL1 SOX6 KAT7 CST3 ZNF576 ZNF230 DNA2 PMS1 TUT4 PACSIN3 ZNF571 RDH16 SLCO2A1 CDCA8 CSF2RB SPTBN1 GNS HOXC13 ANO8 COPA MRPL54 WWTR1 CCDC63 ULK4 TENT5B ABCC4 SYCP2L MINDY3 CASP14 MYBBP1A JPT1 SLC6A1 USP28 TPSG1 SFSWAP AKT3 FGF19 TRIM28 OR8H1 GRIN2D CHRNA4 TMEM184A ENTPD5 ZNF700 MPHOSPH8 ILF3 GRID1 SLCO4C1 PROX1 USP39 MEOX1 HIBADH ADGRL1 ZNF221 VPREB1 HMGB4 ZNF638 CARD8 KCND2 SMO UBE2V2 DRAM1 ZNF124 GLP1R HDAC5 DTX3 DDIT3 CDX2 OR4N4 SAMD4A ZNF544 TFAP2C SIGLEC7 NFYB EPC1 QRICH1 MOAP1 ING1 GNL1 VPS8 POLN ZNF614 ZMYND11 WDR17 CHMP4C TTI2 INPP5E UTP3 GPR150 COLGALT1 TAF6L HDAC2 ADNP CELA2A ZNF417 CHD9 BTC PLXND1 RHAG SBNO1 BCL7C TSEN2 PAGE1 PNPO DDX24 DCAF6 DDX49 MCM2 APOL6 GCH1 CFI UCN3 CCDC185 SRRM2 AHDC1 MC3R PYGB KRT15 UCHL1 MZF1 AP3D1 PBRM1 SLC9A7 VPS26C RBM23 ACY3 RALB GSDMD MS4A3 JOSD2 GPX7 ADGRG6 ASTL FOXN4 SARM1 BMPR1B FAM131A MAP1S NT5C3A VIM ST7 C8A CSGALNACT1 HERC1 CCL21 P2RY4 CATSPER1 NUTM2D SULT2A1 TFEB CRTAM LYPLA1 PFDN1 FAM131B AMHR2 ZNF701 MIA2 PITX1 NAV2 TLX2 AMMECR1 NUTM1 ACTG2 CTBP2 ZNF263 TCF3 SLC6A5 MPRIP ANPEP DSC2 CDH2 TXNL4A LETMD1 SOCS3 ZC3HAV1 ZNF764 GUCA2B DLL1 COX6B1 CSF1R GLMN RAC2 GNE FAM153A PRSS21 CRY2 PIGP ZC3H4 FOXB1 PDCD6IP MCC ATM ACAA2 AQP2 ZFP30 SAMD4B TRIM68 CTCF RNF7 ATP2B1 TTC22 MARCKSL1 PRR15L CD1B MRE11 MIDEAS MR1 ZNF320 ZNF415 RBBP6 MAP3K15 HOXA3 ALMS1 ZEB1 MACO1 ABCG4 MORC4 ZNF790 ERF CSTF1 ADAM20 ADAMTS3 NRIP1 PTOV1 HEG1 PSD2 FHL1 MEPCE RHOJ HLTF UBALD1 NAMPT SLC9A5 PRAMEF8 LRP5 GLT1D1 ZNF227 KXD1 LRRC28 CPA1 RAB25 DTL SLC22A8 NRP2 PGBD2 CAVIN1 BORCS6 FOXN1 LRPPRC BCL7A DRD4 ZNF780B HIP1R PAXIP1 GPSM2 RBPJ KBTBD2 IL4R ZNF117 ABCG5 TIMM8B ZSCAN16 CEBPD SCFD2 TAFA1 CD320 CSF3 PIDD1 DCHS1 INSL6 AMBP CYP11B2 PARD3B DDC MSRB2 GNG4 CCDC68 PHF20L1 CYP2F1 JOSD1 ZFYVE1 FAM162B FOXA1 NTSR2 CST1 GRK3 GLCCI1 GSC ZNF43 MIER3 SERTAD4 NUPR1 ZNF667 SELENOK TNFRSF13B ALCAM HROB PLEKHG2 ZNF283 HOXC8 ZNF274 SEC24D EPHX3 DPF1 TMEM255B CLDN5 RPS3 ZNF530 NINJ2 OPRD1 ZNF154 TSNARE1 CYFIP1 NCKAP5 KRI1 MSX1 CDH16 KPTN SPIN1 AATF HSPB7 UTP14C RPAP2 NR5A1 MIS12 ATP8B1 SPX KLF17 APLP2 IFITM2 ZNF254 RUSF1 C5orf24 CSNK1A1 PSMD8 GCN1 CDCA3 ZDHHC7 MDC1 BACE1 C1orf50 TSHZ2 PTPRU FMO4 PLCE1 PSG9 ASXL1 HIVEP2 ALPP PPIP5K2 HSCB DGKI RSF1 F9 ABL1 B3GALNT1 USP10 ZNF26 APPL1 NFKB1 APPBP2 MED17 VPS53 PCDH19 RPS6KB2 TBL3 TAF1 HNF4A HEPACAM FIP1L1 FGF9 SRP72 ZNF532 ELF2 NELFE MTA1 ERP44 SLC10A1 MNDA ZZEF1 PELI2 C19orf12 DENND3 ZNF225 MICAL1

Column: 41419_2023_5788_MOESM3_ESM.txt--Unnamed_31
Caption: on five independent GBM expression datasets for all the human TFs [33] (Supplementary Table **S2**)  Supplementary Table S2
Genes (1074): LIN37 ZNF77 BCKDHB TWNK HMGXB4 TET3 PRUNE2 ANKRD27 CYSLTR2 CEBPG SHROOM4 POF1B ADAM28 ZNF304 CEP20 PLD1 RAE1 UTP14A ESRRB HCAR1 EN2 GPX2 KIF3A IFT88 FZD9 CRTAC1 HRH2 ZMIZ1 REV1 ERCC3 ZNF492 CCDC177 ZNF552 OR8S1 PLEKHH2 GPRC5A FGF21 PTPN11 FAM163A IL6 IKZF2 DOCK11 FCRL4 VPS39 PAX2 LIG1 C4BPB MGAT1 B3GNT5 GIPR CPN1 HOPX MEF2C TMPRSS4 CHML DMWD PTPRE WHRN LMO7 GMEB1 AKR7A3 TEX12 MICALL1 AMH ERG KLF13 CTSE BHLHE23 MEGF6 AGO1 PODXL2 BLM MAPK1IP1L H4C8 RNF6 ZNF668 KCNF1 FUT3 LAMB1 PRKAB2 CYP2F1 PNPLA7 ADAT2 MAK16 IL26 TAGLN OVGP1 ADSS1 SMYD5 ANKRD11 IFT52 CRTC1 SLC25A37 DMC1 FOXJ1 KCTD12 CYTH1 FOXC2 KRTAP5-9 HIPK1 ADGRF1 HNMT EXOSC1 RPS4Y2 MAGEA10 PMAIP1 PRDM16 KDELR2 PIK3C2A SHPRH GRAMD1C HAGH AGTR1 SEMA6C FAS PSMF1 IL15RA MTRF1 STAC GPR150 CRYBB1 ZFP69B MAP3K5 POGZ ZNF527 TEFM DPP3 DES FKBP10 CDYL ONECUT2 BCOR VPS37A LRP3 APCS MAP9 GRM3 PELI2 RNF32 MLXIPL ZNF772 POLK ZSCAN25 ARPC5 GALNT11 ZNF100 ZBTB35 PGGHG PPM1D ADH4 CPVL AVPR2 CDK3 ERAL1 DLL3 NOG DECR2 SALL1 CLCN5 BPTF NTSR1 ZNF354B VPS18 HCLS1 ZNF99 SDC1 LTB4R HOXC9 ZNF678 ANGPT4 ZNF530 CSRNP1 NELFCD METTL18 MKI67 CNPY2 GAB4 PHC1 ARHGEF10L TOP1 C8A ATP6V0A1 CDK2AP1 DYNLT1 AMZ2 GABRA5 RALGAPA1 SHCBP1L ABL1 PUS7L KLHL23 TMEFF2 QSER1 USP7 MAP3K10 LYLDT1 CLDN14 PRSS21 EP400 CACFD1 MASP1 OSBP2 EEF2 SLC38A6 ZNF302 PPP5C CEP41 CAMK2A SPTA1 LDHD PCDHGC4 KCNB2 ANAPC2 CDK5R2 RNF5 C1RL TP53TG5 ABCG5 DRC3 HMX1 SOX11 PTPRF DKK4 AURKB OSBPL11 ADAP2 ZNF491 MPIG6B MTR APOBEC3C ADGRG7 SLC17A6 PAX5 HOXB2 GPS1 LSM14B RBM25 GRHL1 TM9SF1 GDPD2 ALMS1 TBX5 SPRY4 TOX3 LSM14A KCNJ4 EIF2AK3 EML5 CYP4F2 SIM2 ATP6V0D2 GRIN2D AKR1D1 CEBPA PRR15L GNS QRICH1 POLE ARSJ PRRX2 GPN3 PLIN4 RASGRP2 CST8 ZNF546 GFRA1 DDX59 ZKSCAN7 LRRC20 ERP27 WDR19 TSKS GPR37L1 CDC37 TRIP10 SPEN CHRNA4 PPARD ZNF615 FRY CIMIP4 INHBE IFT74 CCNL2 ZNF398 SRRM2 DOCK8 RPL29 SLTM SLC36A1 NXNL1 CRP ACTRT3 ZNF300 ADAMTSL2 DCUN1D4 TGIF2 GBF1 MEOX1 CENPB ZIC5 MARCKSL1 TGFBRAP1 KCNK6 MYCBP2 CYP2B6 METTL16 ADCYAP1R1 ANXA2R DPYSL2 TCF3 PJA2 SMDT1 AMPD1 CLDN15 SAE1 LUC7L2 APEX1 WRNIP1 HYAL1 TCF12 MED26 CYP24A1 MDN1 ZC3H3 U2AF1 PEG10 MAP2 USP1 MAP2K6 STK25 PTBP1 ADHFE1 SIN3B REPIN1 CDK2 GDPD5 OLFM3 CIAPIN1 LCOR HOXA9 DFFA RRM2 SLC4A5 EVA1B PLK5 CLEC16A CDH5 NOS2 GPRC5D FAM241B LILRA5 LMO2 KRT80 C10orf88 CRYBG2 NELFA RPGRIP1 MPV17L2 AFF1 CPLX3 KRT27 ALOXE3 PTCHD1 SUGP2 CLSTN1 FSCN3 MTA2 BARX2 RBBP5 CDK6 KCTD3 SUZ12 AKAP13 CFDP1 BLK FAM110B WWC1 OTUD7B ILF2 ZNF576 EVX1 KLK15 RUNDC3A KNG1 IGHMBP2 ZBTB16 DUSP3 PCDHB11 IL6ST DDIT4L UBE2Q1 MEX3D EPM2AIP1 LARP4B PLEKHG1 ADRA1D GNGT1 ATP8B1 VTCN1 KMT2A THAP9 ERCC4 MYLK2 DTL ZNF430 PLCG2 NOL4 PPP2R5D ZNF366 SIKE1 RBMS1 HNRNPH3 SOX12 RNF26 OR5I1 MAP3K13 HCN4 SNX16 LY6G6C NDRG2 YTHDF3 RPL23 HNF4A LEF1 ATF1 SOX7 MLC1 ZNF432 PPP1R18 BMP2K CGA LGI3 CEACAM5 MED16 KCNK15 MYH1 NKTR RNFT2 RHOT2 CHRNG LETM1 GUK1 TEAD1 ACAD8 RNF20 ENTPD3 DPY19L2 RAD21 KCNH7 CD96 MLPH SCG3 CACNG5 ZNF785 NF1 PAXBP1 DHCR7 CDC6 RBMX ZSCAN5A NBPF20 AAK1 LTBP2 IGSF21 ELP5 EVA1C HMG20A HGSNAT RIN1 FBXL17 TERT PSG8 CDK8 ARIH1 STK17B GLE1 RAB21 MFSD1 SSH1 PHETA2 CCDC9 THAP3 TTC21B DNMT1 YBX1 ZNF217 XRN1 HNF1A TTC17 ZNF671 TSPAN13 HNRNPA1 DIPK1B ARHGAP6 GABRQ DUSP15 STH SOS2 PTCH1 ZNF875 REC8 QPCT FTSJ1 PUM2 TRIP4 TMEM168 SIRT5 DENND1C ARPC1B MXRA8 ADPRH PARD6A CREB3L4 ACP6 ATXN2 SMARCA5 AQP4 TRIM9 MTSS1 ZNF562 ZNF197 FZD10 TRPV5 NYAP2 POLI UGGT2 PCF11 BOP1 SOX9 SCAMP5 ART5 CIART IL20 NFKBIB SERPINB5 WDR37 GLCCI1 GDPD1 TGOLN2 WDR6 KIF1A WNT1 FCGRT CEP164 PIAS3 CRY1 PIK3R2 EMP3 HDHD3 ACTR3B PRKCSH OVOL1 TGFBI GALC CHERP DDOST APOA1 TMEM51 KCNIP3 WIPF1 TMEM50A TSPYL6 NFYA AAMP GPR153 RPIA ZMYM4 FAAP100 CCDC3 KLF10 MTMR3 C8orf58 HIRIP3 FDX1 HNRNPA3 OLR1 CNNM4 RPL3L DNAJA4 CNOT8 IMPG1 ZNF688 ZNF566 TSPO2 EPHB3 NCR3 ITCH THAP7 SMC4 TBC1D5 BMX CASC3 SERPINB3 HEMGN ZZZ3 KCNIP2 PKP4 ALKBH8 PHF21B ZSCAN18 OR1L1 FGFBP1 NR6A1 CIMIP6 ALDH1L1 CDX4 TMEM40 NFKBIA PSMC2 ZNF711 CAPN6 FSD1 C10orf67 ZNF273 CA12 CNPPD1 ZFP2 ZNF596 IQGAP1 GAST KISS1 CCNT2 HCN2 SEPSECS HOOK2 C1S CENPO PEX1 SLC25A13 ZNF441 MAGOH HOXA5 SLC9B1 TAF15 DPP6 TAF5L NPAS3 KAT6A MYO5C FNDC4 USP47 REST PRG2 LAP3 GPN1 ASIC4 ZNF558 OIT3 CYP26C1 SNAP91 ZNF665 TOR1AIP2 KDM4C ATF5 IL9 IL16 CD1C KIFC2 ZNF622 GCG MMP20 NCOA1 EPHB4 RNF40 SACK1A HAPLN4 COIL CLPTM1 CBS ENTPD5 GAB1 VAC14 FGF23 MFAP2 INHBC HHIPL2 ASPM COQ10B TTC1 ZSCAN16 PARS2 MBOAT7 PLA2G2A SIDT1 C12orf56 MRPS24 BCL7A IFNL1 ZNF211 ZBTB43 UTP15 ZWINT CLIP2 BCL2L10 APOC2 RUFY3 HDHD2 SLC16A3 STOX2 HOXC8 PLSCR3 ITIH1 MAST1 EPHA4 LIMCH1 ANO8 MAU2 HSPA1L ARHGAP35 MED1 MYH15 DGKD DPT TFR2 ZNF417 ZSCAN20 MICU1 CCT3 DPP9 TUBGCP4 DNAAF3 RCOR1 PER2 DHRS9 KIF16B KCNJ12 ZNF765 TBL1X FBXO46 FBXO42 CTU1 UEVLD ZNF761 AZU1 PARP15 SRARP SPOCD1 CD93 TAFA2 TSLIG3A PAGE4 PRKD1 NUTF2 GNPDA2 VPS54 TTC9 ARMCX4 BEND4 CDH16 TP53BP2 FMN2 DOC2B MTG2 PROSER2 HDAC5 GUCA1B CTCF MFN2 CLDN23 PPM1E FNDC3A ESPL1 ZNF17 DMXL2 ZNRF2 HOXC4 TSPAN9 PHKG1 CDC14B HAUS5 STAT4 NES LIG3 GOLGA1 CCDC86 ZNF280D ZBTB20 ONECUT1 DUSP9 PIKFYVE RSL1D1 CCL27 USP21 NKD1 NKX3-2 PCK2 ANKRD36 SEMA6D USP29 ATAD2B NYNRIN GINS3 IFT80 MAGEA8 CHD6 CER1 UCN MORC2 CDC42EP1 TIMM8A ZNF141 NUP35 RUFY1 FUT5 MLANA PIK3R3 GABRA1 KCNJ2 NLGN3 AKAP3 PCIF1 GRK6 LRRC40 TLR2 TRIP6 NRF1 NAA50 TAMALIN CTSS ARMC6 FERMT3 MIMS1 PLA2G3 NOVA1 GRM6 TULP4 NOTUM RBPMS2 MAEA UTP23 KRT16 MPZ C11orf16 SMARCD1 PROZ APPBP2 HNRNPDL ZNF627 NMRK2 NPC2 FA2H POGK GNAI3 ZNF416 SHC2 SHROOM2 MTAP SPIN4 AKT3 SZT2 UBR4 CD247 ABCC3 ELAVL3 GPR37 CBLN4 STAB1 SPACA5 NR2E3 FAM193A TBCC POP7 NME5 FANCI MLNR INTS10 ABCC2 SMAD2 CBFA2T2 CLEC10A HIC1 PPP4R3A JAK1 TARS3 SLC22A17 SLC2A4 UBE2D1 COX6A2 ROBO4 FNDC8 PACS1 NFAT5 UCMA FEZF2 ZNF653 MSANTD2 WEE1 PTK2B NAT14 NXT1 LUC7L3 TJP3 SPESP1 AMHR2 MEN1 ALYREF ARMC1 ATAT1 TNIP2 MAML1 PLTP TPRG1L ZNF285 BMERB1 RBM12B UBA7 NCOA6 ALKBH5 IRX4 GOLGA7 GPRC5C PRDM7 PNRC2 GMPPA PKLR PPP2R2B KBTBD11 YIPF2 TAF11 SEC24C CCND2 LUC7L PPP2CB LCN8 ZNF146 TMEM131L ZYG11B SCML2 CDK17 HNRNPUL1 ZNF2 APOA5 CDH24 UTF1 ERI2 COL4A2 ACSS2 COL10A1 ZNF283 EIF4A2 SMG7 CCR4 B3GALT5 TOR4A CFAP52 FIBCD1 SLC5A5 SARM1 AKR1C1 ABCA4 CYP27A1 SYCP2 PTPRB SLC6A3 NT5DC1 CACNG3 TMEM255B PTPN7 HCRTR2 SRPK1 SH3GLB1 STARD10 TGFA NBEA MEX3A ZNF776 RUVBL2 ARL6IP5 CDKL2 VEZF1 GTF2H4 ADM2 GPAM ZNF419 ZNF358 SLC7A8 PGAP1 BAHCC1 ZNF20 ADAMTS7 SLC52A3 H4C3 CYP26A1 SERTAD1 ZBTB49 NANS ADAMTS3 ZNF347 ZNF550 APOBEC3B PES1 KIF18A S100A2 TNRC6B GNAT1 MAGEE1 ZNF205 PPP1R12A JMJD6 ZNF26 GAS2L3 OSBPL1A PABPC4 SYPL1 PRKD3 NCOA7 GNL1 LRIG1 HCK STIL CA6 KLHL7 MAGEC2 GGT1 UBE2O S100A14 CSTPP1 IL4 HENMT1 PCGF3 KIDINS220 TYRP1 UBN1 BHLHA15 TBATA ZNF43 TCAF1 CD2AP ZNF3 BCAP29 PMS2 ZNF235 DHRS12 FRAT1 FYB1 TIMM44 LGR4 SOX4 FBXL19 CSMD2 NUFIP1 KANK1 GPR83 ITGAV WBP11 ASCC3 BCL9 MYH13 IL17RC KCNK7 NCBP2 PEX13 TRA2B PLXDC1 BATF RPRD2 B3GNT7 FOXF2 PRLR DAXX ATP2B2 TBX21 ABO MUS81 NUP62CL COX6B2 MCUB ARL2BP C2CD2 ERGIC1 MST1R RICTOR CDX1

Column: 41419_2023_5788_MOESM3_ESM.txt--Unnamed_32
Caption: on five independent GBM expression datasets for all the human TFs [33] (Supplementary Table **S2**)  Supplementary Table S2
Genes (1051): LRATD1 SATB1 ZZEF1 SERTAD3 ZNF175 KCNE5 AHSP ACTG2 BRMS1 ATP1A2 TPPP3 ANKRD50 ZNF529 LCN1 RRBP1 SMCHD1 CLDN3 LMAN1L ZFP64 ZBTB16 TSKS SIDT2 DNTT TIAL1 PRR7 FOXL1 CPLX3 FAM120B ETS1 TPD52L1 ZNF2 IL18 PTPN7 CRTC1 GDF10 SMAP2 ATOSB ADAM8 TRIP11 PPP2R5E CACNG6 ITGB6 ZNF488 IL7R CUL2 SLC5A4 FLNA GOLIM4 LRRC14 LRRC17 SRRM2 FASTKD2 SERPINE1 RARG CD244 LECT2 MYCT1 CENPI ZNF30 AIF1 ZNF266 MAP3K13 NPPA ARNT2 ELAVL1 CCDC14 TMT1A HEXA AGMAT GALR3 GPR42 KEAP1 AGRP ETAA1 LRRN1 ESRP2 ZNF641 SACK1A CDC34 GIN1 POLR3H GINS2 NCBP3 HHLA2 GABRG2 TRAM2 DDX51 TONSL MED20 BOP1 TLR6 CHRNA4 AASDH BAIAP2L1 BRD4 ZBTB45 SNCB DZANK1 EGFLAM ITGA2B CA7 TRRAP KRT81 GSDMB TMEM53 APPL1 DUS2 ANGPT4 DNAJC8 FCRL2 SLC26A1 CRABP1 PRPF8 ARHGAP5 EDEM3 MYBL2 SMC3 KCNJ8 STK33 PSME2 DHODH IFT43 S100A2 DVL2 TNKS KAT6B UTP3 CLDN1 PLCB2 B4GALNT3 GPER1 TJAP1 TGS1 GCN1 P3H2 RSRC1 SLC30A7 NCOA6 CCNG2 SERPINB3 CSF2RB IPMK PSAP RAB27A SERBP1 ZNF479 GPS2 SCNN1B LEAP2 SENP7 ZBTB11 MORC3 BMP7 NSD2 HMGA2 CPN1 CDX4 FAM193A NLE1 CEACAM19 CAMSAP2 CD164 OPRPN BTG3 FGA TLX2 POU4F1 PAF1 MYDGF TUBGCP2 CIB3 ACP4 C6orf163 H2AC25 PRTFDC1 KRT6C ATF7IP PANX1 TM2D3 HS3ST5 TTC21B ZFP69 UBE2C ADNP CABP1 KHSRP IGFBP2 KRTAP8-1 SLC9A1 HAT1 HOXC10 ARVCF TMPRSS4 ZNF426 ZNF615 RAB11B CPLANE2 HNRNPR CD93 PGAM2 PCBD1 ZNF264 THBS1 APOA4 ZNF594 GAB3 ZFP62 BAHCC1 ANKRD36 RPRD2 HGS PDCD2L CCDC125 FGF19 CHORDC1 SH2D3C ZNF26 FAIM2 HNRNPK TRIM37 KLF6 DRAM1 ISL1 PGAP3 SIKE1 MEF2D CILP SOX4 FBXO17 LAMC2 AP3D1 PHF1 QTRT1 TSR3 ATP2B2 BET1 MAPT ROCK2 A4GNT SLC4A1AP DUSP8 NR2F1 SETD5 HCN4 TRMT13 NELFA DPH6 PPIL1 IFT56 GRIK3 KIAA0319L POU2F1 QRICH1 RSBN1L NUMB BYSL NOS1AP TMEM8B KRTAP15-1 KRT16 UBR3 SPRY4 CSNK2A1 NLRP5 DLGAP3 TOP2B AOAH PPP3CA METRN PRG2 ZC3H12A MS4A3 ZNF528 LY96 JUP DNMT3L MEX3A MTFP1 TMEM97 ZNF320 NAA35 GPR153 RPS5 SLC25A47 HNRNPU MYH1 GK5 PBX2 DGKA FIP1L1 UBN1 MAP4K3 CLEC11A TMEM255B EXOC5 FKBP6 IFNW1 MYO9A CYSLTR2 S100A7 CFAP410 AMER2 MTBP PRRC2B COL6A6 NPHS2 MPDZ DAG1 HRH2 RXRA KDM1A KLHL20 NUFIP1 SLC35G5 ZNF177 INHBC SLC7A1 ARID3B HOXA13 HMG20A RAB18 AIF1L B3GALNT2 SRD5A1 YME1L1 MGP NFRKB PEX13 MPIG6B KIF21B PLA2G2F PHB1 ZNF43 EP300 SAPCD2 FOXJ1 SAMD4B ORC3 ZNF185 HOXC9 C6orf62 NHERF1 PBXIP1 BMAL1 ARRDC3 SEPSECS FAM217B POF1B HNF4A PNMT NPM3 PTGS2 PTK6 MYO1F SALL1 DUSP11 NDUFA5 CLIP2 VPS13C ZNF574 SHROOM3 CHRD HAUS5 TLE1 SNX2 BCAM CLCA1 ANKRD13B EMSY STX4 NPNT FRMPD4 GRB2 NRCAM CNTN3 EP400 HAO1 FES NUDT9 FERMT2 CRIM1 CIZ1 TNK2 ANGPTL2 PDC ARHGAP42 ZNF684 ANKFY1 PIKFYVE TPR NWD2 DOCK2 USP32 ADD3 SALL3 PRPF4 CENPF OPCML KCNH7 RNF207 PLEKHA6 ZNF527 ALOX5 LYZL4 CPT1B SNRNP200 TMEM140 EFCAB3 IL6ST NDUFA13 IFT52 FOXC2 POU3F2 TMC5 CLCF1 SUMO3 ZNF260 PPP1R1B DPPA2 GDI1 CACNG5 BRME1 NXNL1 ACTN1 LIN54 RPAP1 DOK3 ABCD3 CKM CDYL ZNF304 ATG2B NRP2 ZNF189 ZNF813 ACAD8 FBXL17 SRR RPL3L IL21 PPP1R15B PNN DDX49 ANKRD1 TXNDC17 OR51L1 APBA3 AIP NAIP HDAC4 ZNF566 PPP2CA DLX4 FAM222B CRYAA GIPR SNCAIP UBFD1 TINAGL1 BAIAP2L2 RBM33 TLX1 RBM25 GP2 GPT2 MYT1 TMEM217 MYO1A CUL3 YEATS2 ZBED8L HMGB2 EXD2 C8B LTAP1 HOXA10 ZNF75D ALAS2 SPRY1 PLAGL2 EPHX3 ITK SPX BCL2L1 ZNF620 PARD6A ANKRD17 HPS5 ANKRD12 PHIP CELF6 DENND1C PUM1 MYG1 SUZ12 IGSF5 CLTA CCK SEC63 EPN2 ZSCAN16 ARK2C ZNF773 GJB3 C5AR1 DIP2B DEDD ADCY1 SLC27A3 SOX11 MLXIPL SMARCB1 PPP2CB DIDO1 ATP6V1D RCN1 NOS2 PRMT8 ENPP7 ZNF227 PTP4A3 RCL1 WDR19 ZNF211 CSF1 MED21 LRCH1 DDX46 BRWD1 STK35 MYBPC3 ENTPD5 AHDC1 TLR1 CDKL5 SHISAL1 AFF2 NES GTF2E2 INPP4A FAM184A PRDM13 SNAPC2 AKT3 ZNF550 MAU2 ZC2HC1A AZU1 ABCA8 UBE2M METTL13 RUNDC3A GNG5 ZFP82 CPAP OLA1 MED12L PARP11 RAD51AP1 MMP17 BRINP2 GNL3L MACF1 EVI2B GRHL1 TSPAN12 RBM22 PCIF1 NUP35 CDK4 HYCC2 HSPBP1 CEP89 FNDC7 CRYAB IFI30 NCOA7 FZD5 KLHL4 TNNC1 EPCIP JUNB ARFIP1 APOA2 HTR7 CD5 VEZF1 MMP14 ZNF573 PIEZO2 CLEC3A DKK4 MFSD2A KCND2 NAE1 RBM12 TAF9B ACSM1 PCNX4 GFUS YES1 ZNF493 BATF HOXD10 NTF3 MAGEA10 EGLN2 EVX1 AIFM2 TRIM31 NMRK2 MIDN C6 RIC3 MFAP4 PCF11 SFXN3 PJA1 CKAP5 LSM14A BICD1 C1orf159 KDELR3 BST2 GGT7 MRGPRX3 GAS2L3 NLRX1 SPMIP4 LILRB3 ZSCAN9 EDEM1 SFPQ ANKRD23 TAF8 INTU POMT2 SLC12A9 CCNJ ZNF256 DSCAM LY9 ADD2 DNAJC24 FZD1 KCNH6 RRM2 GSX1 KCNB1 TTLL12 FOXC1 TKTL2 TASOR2 PPP1R36 KCNC2 KIF3A ANG RBM26 TENT2 SLC37A1 MYH9 BLTP1 ARHGEF16 SCML2 PPEF1 CCDC15 EXOSC8 PAQR4 C14orf93 ASH1L GJA4 ERBIN CDK11A KIFC2 PKLR SPDEF ZNF239 GPATCH1 F2RL2 NOC2L ZNF407 FZD7 E2F6 ZNF74 IRF8 ZBTB40 FOXA2 MARK1 METTL22 TRANK1 SDAD1 ALDOB EPHA8 GABRD LYPD6 PLCG1 TSPAN3 NFKB1 RIF1 DARS1 TFAP2C LARS1 MGRN1 TECPR2 JPH2 CBLC ZC3H18 APOA5 DPPA4 NPAS4 TEX10 POTEB NASP ARMCX6 CHRNA3 MIEF1 FOXS1 XDH ERICH1 SEC24B PRRC2A ZNF551 TNFRSF19 HECW2 PRKRIP1 GRWD1 VPREB3 PPIL2 PGLYRP2 NPC1L1 USPL1 PROX1 ZBTB20 ZBTB33 ZNF418 THAP2 GYPB TM9SF1 CSNK1G2 GRIN2D PLCXD2 SGK1 CDCA7L GARIN5A ZNF473 IBTK HOXB2 HEXD RFXANK PRDM7 MYH13 ZNF805 ZNF354B ARHGEF10 SOCS4 MIDEAS PHC1 IRX2 CHD7 TRMT9B HK2 PSMF1 SSH1 MOGAT2 CHMP7 CLEC16A VBP1 SNAP91 ADGRF5 DES MSL2 PRTN3 PIGX LZTR1 MNX1 SACK1E INSM1 P2RX2 VPS16 TM4SF5 ADNP2 SLC2A2 IZUMO1 CST1 DBF4B PYY GDF2 ILF3 DGLUCY PNPO COL14A1 ZNF117 SRP68 DLX2 GPSM2 BCL2L2 NDC80 AFF4 HES7 KRT18 EIF6 KLHL23 PSTPIP1 KRTAP5-8 COL5A1 SP110 POT1 ZNF23 USP2 SLC27A2 DGKQ ALDH3A2 HIPK2 DCBLD2 NR4A1 FARP1 RALGPS1 ATP12A GABRB3 TAX1BP1 CD46 GABRR2 ZBED5 ZNF614 GLRX5 CTAG2 PRRT2 EBAG9 GGNBP2 ADH1C MCM10 TAF4 HOXD13 HOXC11 DGKG INS TRPM2 EN1 PCBP4 CIMAP1D F13B XTBD1 HSPA5 ZBTB18 ZNF600 PPP2R1A SKIC3 CAMK2A CUTC TCF7L1 PARD3B ETF1 CPXM2 FGB PVR BPTF DLL3 HSF2BP PACS2 CYP27C1 RABIF ZNF282 ACSBG2 SH2D2A SFT2D3 ZNF608 ADAMTS15 LRRC42 PIP4P1 BLTP3A LRRTM3 ASB15 FGF23 RUNX1T1 MBIP CDX2 RNPS1 GTF2F1 EMG1 TLE3 ATP6V0A4 BHLHE23 FBL NCF2 PGAP1 IDS SYNE4 PI16 LILRB2 AKR1C1 ADPGK COL23A1 ZBTB35 CLINT1 SPMAP2 MAGEB6 KIAA0232 ZYX TCIM PHC2 DIPK2A EBPL LRRC32 CSF1R PPIP5K1 ABCF3 SF3B4 KCNJ10 PTGDS RUFY3 NEUROG3 OR13C8 AGO3 SLC2A4 USF2 GJC1 CTSB ZNF253 IQCK KYNU ZNF772 PATZ1 PTPRM PRDM4 HSP90AB1 TRPV1 ZNF419 MUS81 APOBEC3F SLC17A4 OR1S2 ZNF552 CLSPN LHFPL6 LRP6 NFE2L1 INSL5 TRIM28 AGK RBMX2 ANKRD11 RNF138 FOXN1 SH3GLB1 CLASP2 ZNF154 FAM131B ANKS1A TAF1 ARAP2 IRAK4 CDK14 ALG6 TMPRSS6 HNF1B RALGAPA1 CREB5 ZNF558 KDM4B ZNF391 ZRSR2 KCNH3 ZBTB34 DIRAS1 NKX2-2 UNC5CL ABCG5 CDC25C SIRT6 ACSL4 KIF20A SLC35A3 PAGE1 ACSM3 EPB41 CDSN ZNF234 GPR174 ZNF45 RASGRP3 LUC7L3 RHBDL1 TCF4 ARHGAP33 FABP2 ZNF22 ARHGAP35 ANXA9 BHMT2 PLEKHG2 DDX43 TSPAN9 TBXAS1 MPDU1 CD79A ZNF318 RBM27 STK4 EPHA1 ZNF277 ZNF235 DOK6 CHRNE GALNT5 ZNF347 LTA CPN2 CTDSP1 CBX1 PRCC MYH7 SP4 MTHFD2L TIMM44 ABCD4 SIRT1 NUDT12 NANOS3 HAX1 TMEM94 PSG9 MAP6D1 LRRC51 RNF125 FHOD3 MAST1 NLRC5 ATG12 CDH2 TTC3 CXXC4 FOXD3 NFIX ATP2B3 RNLS NCKAP5 FBXL8 USP11 MARCKSL1 CDK2AP1 POLR2C CAMK4 NEBL JUN WIZ ZNF439 SERPINB4 HMGCS1 UGDH POLR3F ZNF14
